Source: Rummagene, which extracts columns of genes from supplementary tables. Genes are given as human symbols even where the study used another organism, and not in the table's order.

Genes (548): ABI1 ABL1 ABL2 ACVR1B ADAR ADNP AGO2 ALDH1A2 ALDH2 ALG10 ALKBH1 ALX1 ALX3 ALX4 AMBRA1 AMT ANAPC15 AP1G1 APAF1 APOB AR ARFGEF2 ARHGAP35 ARID1A ARL13B ASF1A ASIP ATMIN ATP11A ATP2C1 AXIN1 AXIN2 B9D1 BAG6 BARD1 BBOX1 BBS7 BCL10 BCL2L1 BMP2 BMP4 BMP7 BMPER BRCA1 BRCA2 BRD1 BRD2 C2CD3 CALR CARD10 CASP3 CASP7 CASP9 CBS CC2D2A CCDC160 CCNF CDK20 CDK8 CECR2 CELSR1 CEP41 CER1 CFL1 CGN CHCHD1 CHRNA7 CHTOP CHUK CITED2 CNN3 CNOT10 COBL COLGALT1 COQ6 COQ7 CORO1C COX4I1 CPOX CRB2 CREBBP CRYBG1 CSK CSNK2A1 CTBP1 CTBP2 CTHRC1 CTNNB1 CTNNBIP1 CYCS CYFIP1 CYP26A1 CYP26C1 DACT1 DDOST DDX11 DDX3X DEAF1 DHFR DHX29 DICER1 DISP1 DLC1 DLX5 DLX6 DNAAF2 DNMT1 DNMT3B DNMT3L DVL1 DVL2 DVL3 DYNC2H1 DYNC2LI1 DYNLL1 E2F1 EDA EDIL3 EEF1A1 EFNA5 EGR1 EHMT1 EHMT2 ELP1 EMG1 ENAH ENPP2 EP300 EPCAM EPHA7 EPN1 EPN2 ERF EVL F2R F2RL1 FADD FANCD2 FBXL5 FBXW7 FDFT1 FEN1 FGF8 FGFR1 FIGN FKBP1A FKBP8 FLRT3 FOLR1 FOLR2 FOLR3 FOXB1 FOXC1 FOXC2 FOXG1 FOXH1 FOXP4 FOXQ1 FREM2 FURIN FUZ FZD1 FZD2 FZD3 FZD6 FZD7 GADD45A GAS2L2 GATAD2A GBX2 GCM2 GDF7 GEN1 GJA1 GLDC GLI2 GLI3 GLMN GLRX3 GNAZ GNB1 GPR161 GREB1 GREB1L GREM1 GRHL2 GRHL3 GRIP1 GTF2I GTF2IRD1 H2AZ2 HDAC4 HDAC8 HECTD1 HES1 HES3 HGS HHIP HIC1 HIF1A HIPK1 HIPK2 HIRA HM13 HMGXB3 HMX1 HOXA1 HPRT1 HSD17B2 HSPG2 HTT HUS1 IFT122 IFT140 IFT172 IFT38 IFT43 IFT46 IFT57 IFT88 IKBKB INKA1 INPP5E INTS10 INTU IPMK ITGA3 ITGA6 ITGB1 ITPK1 JARID2 JMJD6 JUN JUNB KAT2A KATNAL2 KDM2A KDM2B KDM6A KDM8 KIAA0586 KIF20B KIF3A KIF3B KIF7 KITLG KMT2B KRIT1 LAMA5 LAMC1 LAPTM4B LARP7 LBX1 LBX2 LEMD2 LIAS LIN28A LIN28B LMO4 LMX1A LPAR1 LRP2 LRP6 LUZP1 LYAR MAP3K4 MAP3K7 MAPK11 MAPK14 MAPK8 MAPK9 MARCKS MARCKSL1 MBD4 MDFI MDM2 MDM4 MED1 MED12 MED24 MED31 MEGF8 MEN1 MEOX2 MESP1 MESP2 MGAT1 MIB2 MKKS MKS1 MSGN1 MSX1 MSX2 MTHFD1 MTHFD1L MTHFR MTTP MVK MYC MYH10 MYO10 NAT1 NCK1 NCK2 NCKAP1 NDST1 NF1 NOG NOTCH1 NOTCH4 NPHP3 NR2C2 NR6A1 NUAK1 NUAK2 NUMB NUP133 NUP50 OPA1 OTX2 OVOL2 PAK2 PALB2 PALLD PARP1 PATZ1 PAX1 PAX2 PAX3 PAX6 PCGF1 PCSK5 PDGFA PDGFC PDGFRA PDGFRB PFN1 PGAP2 PHACTR4 PHGDH PIBF1 PIGA PIGQ PIP4K2B PIP5K1C PITX2 PKN2 PLAGL1 PLOD3 PLPP3 PLXNB2 PNPLA6 POR PORCN PRICKLE1 PRKACA PRKACB PRRX1 PRRX2 PRSS8 PSAT1 PSEN1 PSEN2 PSMG1 PTCH1 PTEN PTK7 PTPN11 PTPN9 PTPRF PTPRS PYGO1 PYGO2 QKI RAB23 RAC1 RAD9A RAD9B RALA RALB RANBP1 RAPGEF2 RARA RARG RAX RBM12 RC3H1 RERE RGMA RHOA RNASEH2B ROR1 ROR2 RPGRIP1L RPL24 RPL38 RRAGA RTEL1 RYBP SALL1 SALL2 SALL4 SCRIB SCUBE1 SEC23A SEC24B SEMA4C SERPINH1 SESTD1 SET SETD2 SFRP1 SFRP2 SFRP5 SHB SHH SHROOM3 SIRT1 SKI SLC19A1 SLC25A1 SLC25A19 SLC25A3 SLC25A32 SLC2A1 SLC2A2 SLC2A3 SLC2A4 SLC2A8 SLC31A1 SLC35B4 SLC39A4 SLC40A1 SMAD1 SMAD2 SMAD5 SMARCA4 SMARCC1 SMG9 SMO SMURF1 SMURF2 SNAI1 SNAI2 SNX1 SNX13 SNX2 SNX3 SOD1 SOD2 SOWAHB SOX1 SOX10 SOX11 SOX4 SP2 SP8 SPECC1L SPHK1 SPHK2 SPINT1 SPINT2 SPTAN1 SRD5A3 SS18 ST14 STIL STK11 STK3 STK4 STRAP SUFU SUPT20H SUZ12 TBC1D32 TBX4 TBXT TCF12 TCF3 TCF7L1 TCOF1 TCTN2 TEAD1 TEAD2 TENM4 TET1 TFAP2A TFB1M TFDP1 TGFB1 TGIF1 TGIF2 TIAM1 TM2D3 TMED2 TMEM100 TMEM107 TMEM132A TMEM163 TMEM209 TMEM67 TMEM70 TNFRSF1A TONSL TP53 TP53BP2 TPK1 TRAF4 TRAF6 TRAPPC10 TRIM28 TRIM33 TRIM71 TRPM6 TSC1 TSC2 TULP3 TWIST1 TWSG1 TXN2 TYMS UHRF1 UNC5B USP7 USP9X UTP4 VANGL1 VANGL2 VASP VCL VPS26A WDR11 WDR19 WNT1 WNT3A XRCC2 YBX1 YBX3 YY1 ZBTB14 ZEB1 ZEB2 ZFP36L1 ZIC2 ZIC3 ZIC5 ZNF148 ZNRF3
Column: 41598_2021_83058_MOESM1_ESM.xlsx-Supplementary_Table_1-Unnamed_1
Caption: human NTD cases and suggest that multi-genic heterozygous deleterious variants may contribute to NTD development**1**  Supplementary Information

Genes (94): ALDH1A2 ALX1 AMBRA1 APAF1 APOB B9D1 BMP2 BRCA1 CELSR1 CHTOP CITED2 CTHRC1 DACT1 DNMT3B DVL1 DYNC2H1 EFNA5 EPHA7 FGF8 FKBP1A FKBP8 FLRT3 FOLR1 FOLR2 FOXP4 FREM2 FUZ GDF7 GJA1 GRHL3 HECTD1 HIRA HOXA1 IFT172 INTU JARID2 KIAA0586 KIF7 LMX1A LRP6 MAP3K4 MAPK8 MAPK9 MARCKSL1 MKS1 MTHFD1 MTHFD1L MTHFR NOG NUP133 PAX1 PAX3 PDGFC PDGFRA PHACTR4 PITX2 PRICKLE1 PSEN1 PSEN2 PTCH1 PTK7 RAB23 RERE SCRIB SHH SHROOM3 SKI SLC25A19 SLC25A32 SNAI2 SOX10 SP8 SPECC1L SRD5A3 STIL STK11 SUFU TFAP2A TMEM107 TMEM132A TMEM67 TRAF4 TRIM71 TRPM6 TSC1 TULP3 TWIST1 TXN2 VANGL1 VANGL2 VCL ZEB2 ZIC2 ZIC3
Column: 41598_2021_83058_MOESM1_ESM.xlsx-Supplementary_Table_1-Unnamed_9
Caption: human NTD cases and suggest that multi-genic heterozygous deleterious variants may contribute to NTD development**1**  Supplementary Information

Genes (549): ABI1 ABL1 ABL2 ACVR1B ADAR ADNP AGO2 ALDH1A2 ALDH2 ALG10 ALKBH1 ALX1 ALX3 ALX4 AMBRA1 AMT ANAPC15 AP1G1 APAF1 APOB AR ARFGEF2 ARHGAP35 ARID1A ARL13B ASF1A ASIP ATMIN ATP11A ATP2C1 AXIN1 AXIN2 B9D1 BAG6 BARD1 BBOX1 BBS7 BCL10 BCL2L1 BMP2 BMP4 BMP7 BMPER BRCA1 BRCA2 BRD1 BRD2 C2CD3 CALR CARD10 CASP3 CASP7 CASP9 CBS CC2D2A CCDC160 CCNF CDK20 CDK8 CECR2 CELSR1 CEP41 CER1 CFL1 CGN CHCHD1 CHRNA7 CHTOP CHUK CITED2 CNN3 CNOT10 COBL COLGALT1 COQ6 COQ7 CORO1C COX4I1 CPOX CRB2 CREBBP CRYBG1 CSK CSNK2A1 CTBP1 CTBP2 CTHRC1 CTNNB1 CTNNBIP1 CYCS CYFIP1 CYP26A1 CYP26C1 DACT1 DDOST DDX11 DDX3X DEAF1 DHFR DHX29 DICER1 DISP1 DLC1 DLX5 DLX6 DNAAF2 DNMT1 DNMT3B DNMT3L DVL1 DVL2 DVL3 DYNC2H1 DYNC2LI1 DYNLL1 E2F1 EDA EDIL3 EEF1A1 EFNA5 EGR1 EHMT1 EHMT2 ELP1 EMG1 ENAH ENPP2 EP300 EPCAM EPHA7 EPN1 EPN2 ERF EVL F2R F2RL1 FADD FANCD2 FBXL5 FBXW7 FDFT1 FEN1 FGF8 FGFR1 FIGN FKBP1A FKBP8 FLRT3 FOLR1 FOLR2 FOLR3 FOXB1 FOXC1 FOXC2 FOXG1 FOXH1 FOXP4 FOXQ1 FREM2 FURIN FUZ FZD1 FZD2 FZD3 FZD6 FZD7 GADD45A GAS2L2 GATAD2A GBX2 GCM2 GDF7 GEN1 GJA1 GLDC GLI2 GLI3 GLMN GLRX3 GNAZ GNB1 GPR161 GREB1 GREB1L GREM1 GRHL2 GRHL3 GRIP1 GTF2I GTF2IRD1 H2AZ2 HDAC4 HDAC8 HECTD1 HES1 HES3 HGS HHIP HIC1 HIF1A HIPK1 HIPK2 HIRA HM13 HMGXB3 HMX1 HOXA1 HPRT1 HSD17B2 HSPG2 HTT HUS1 IFT122 IFT140 IFT172 IFT38 IFT43 IFT46 IFT57 IFT88 IKBKB INKA1 INPP5E INTS10 INTU IPMK ITGA3 ITGA6 ITGB1 ITPK1 JARID2 JMJD6 JUN JUNB KAT2A KATNAL2 KDM2A KDM2B KDM6A KDM8 KIAA0586 KIF20B KIF3A KIF3B KIF7 KITLG KMT2B KRIT1 LAMA5 LAMC1 LAPTM4B LARP7 LBX1 LBX2 LEMD2 LIAS LIN28A LIN28B LMO4 LMX1A LPAR1 LRP2 LRP6 LUZP1 LYAR MAP3K4 MAP3K7 MAPK11 MAPK14 MAPK8 MAPK9 MARCKS MARCKSL1 MBD4 MDFI MDM2 MDM4 MED1 MED12 MED24 MED31 MEGF8 MEN1 MEOX2 MESP1 MESP2 MGAT1 MIB2 MKKS MKS1 MSGN1 MSX1 MSX2 MTHFD1 MTHFD1L MTHFR MTTP MVK MYC MYH10 MYO10 NAT1 NCK1 NCK2 NCKAP1 NDST1 NF1 NOG NOTCH1 NOTCH4 NPHP3 NR2C2 NR6A1 NUAK1 NUAK2 NUMB NUP133 NUP50 OPA1 OTX2 OVOL2 PAK2 PALB2 PALLD PARP1 PATZ1 PAX1 PAX2 PAX3 PAX6 PCGF1 PCSK5 PDGFA PDGFC PDGFRA PDGFRB PFN1 PGAP2 PHACTR4 PHGDH PIBF1 PIGA PIGQ PIP4K2B PIP5K1C PITX2 PKN2 PLAGL1 PLOD3 PLPP3 PLXNB2 PNPLA6 POR PORCN PRICKLE1 PRKACA PRKACB PRRX1 PRRX2 PRSS8 PSAT1 PSEN1 PSEN2 PSMG1 PTCH1 PTEN PTK7 PTPN11 PTPN9 PTPRF PTPRS PYGO1 PYGO2 QKI RAB23 RAC1 RAD9A RAD9B RALA RALB RANBP1 RAPGEF2 RARA RARG RAX RBM12 RC3H1 RERE RGMA RHOA RNASEH2B ROR1 ROR2 RPGRIP1L RPL24 RPL38 RRAGA RTEL1 RYBP SALL1 SALL2 SALL4 SCRIB SCUBE1 SEC23A SEC24B SEMA4C SERPINH1 SESTD1 SET SETD2 SFRP1 SFRP2 SFRP5 SHB SHH SHROOM3 SIRT1 SKI SLC19A1 SLC25A1 SLC25A19 SLC25A3 SLC25A32 SLC2A1 SLC2A2 SLC2A3 SLC2A4 SLC2A8 SLC31A1 SLC35B4 SLC39A4 SLC40A1 SMAD1 SMAD2 SMAD5 SMARCA4 SMARCC1 SMG9 SMO SMURF1 SMURF2 SNAI1 SNAI2 SNX1 SNX13 SNX2 SNX3 SOD1 SOD2 SOWAHB SOX1 SOX10 SOX11 SOX4 SP2 SP8 SPECC1L SPHK1 SPHK2 SPINT1 SPINT2 SPTAN1 SRD5A3 SS18 ST14 STIL STK11 STK3 STK4 STRAP SUFU SUPT20H SUZ12 TBC1D32 TBX4 TBXT TCF12 TCF3 TCF7L1 TCOF1 TCTN2 TEAD1 TEAD2 TENM4 TET1 TFAP2A TFB1M TFDP1 TGFB1 TGIF1 TGIF2 TIAM1 TM2D3 TMED2 TMEM100 TMEM107 TMEM132A TMEM163 TMEM209 TMEM67 TMEM70 TNFRSF1A TONSL TP53 TP53BP2 TPK1 TRAF4 TRAF6 TRAPPC10 TRIM28 TRIM33 TRIM71 TRPM6 TSC1 TSC2 TULP3 TWIST1 TWSG1 TXN2 TYMS UHRF1 UNC5B USP7 USP9X UTP4 VANGL1 VANGL2 VASP VCL VPS26A WDR11 WDR19 WNT1 WNT3A XRCC2 YBX1 YBX3 YY1 ZBTB14 ZEB1 ZEB2 ZFP36L1 ZIC2 ZIC3 ZIC5 ZNF148 ZNF568 ZNRF3
Column: 41598_2021_83058_MOESM1_ESM.xlsx-Supplementary_Table_1-Unnamed_11
Caption: human NTD cases and suggest that multi-genic heterozygous deleterious variants may contribute to NTD development**1**  Supplementary Information

Genes (302): ABI1 ABL1 ABL2 ACVR1B ADAR ADNP AGO2 ALDH1A2 ALDH2 ALKBH1 ALX1 AMBRA1 AP1G1 APAF1 APOB AR ARID1A ATP11A ATP2C1 B9D1 BAG6 BARD1 BBOX1 BBS7 BCL10 BCL2L1 BMP2 BMP4 BMPER BRCA1 BRCA2 BRD1 BRD2 C2CD3 CALR CASP7 CASP9 CBS CC2D2A CDK20 CELSR1 CEP41 CFL1 CGN CHCHD1 CHUK CITED2 CNOT10 COBL COLGALT1 COQ6 CORO1C CRB2 CRYBG1 CTBP2 CTNNBIP1 CYP26C1 DACT1 DEAF1 DHX29 DICER1 DISP1 DLC1 DLX6 DNMT1 DVL1 DVL3 DYNC2H1 E2F1 EDIL3 EHMT1 EHMT2 ELP1 ENPP2 EP300 EPCAM EPHA7 EPN2 F2R FANCD2 FBXL5 FBXW7 FDFT1 FGF8 FGFR1 FIGN FLRT3 FOLR2 FREM2 FURIN FUZ FZD1 FZD3 FZD7 GBX2 GEN1 GJA1 GLDC GLI2 GLI3 GLMN GNAZ GPR161 GREB1 GREB1L GRHL3 GRIP1 GTF2IRD1 HDAC4 HECTD1 HES1 HHIP HIF1A HIPK1 HIPK2 HIRA HMGXB3 HOXA1 HSPG2 HTT HUS1 IFT172 IFT38 IFT57 IFT88 INPP5E IPMK ITGA3 ITGA6 JARID2 JMJD6 KAT2A KATNAL2 KDM2A KDM6A KDM8 KIAA0586 KIF20B KIF7 KITLG KMT2B LAMA5 LAMC1 LBX2 LMX1A LRP2 LRP6 LUZP1 MAP3K4 MAP3K7 MAPK8 MARCKS MBD4 MDM2 MED1 MED12 MEGF8 MGAT1 MIB2 MKKS MKS1 MTHFD1 MTHFD1L MTHFR MTTP MVK MYH10 MYO10 NCK1 NCK2 NCKAP1 NDST1 NF1 NOTCH1 NPHP3 NUAK2 NUMB NUP133 NUP50 OPA1 OVOL2 PALB2 PARP1 PAX1 PCGF1 PCSK5 PDGFC PDGFRA PDGFRB PGAP2 PHGDH PIBF1 PIGQ PIP4K2B PKN2 PLAGL1 PLOD3 PLXNB2 PNPLA6 POR PORCN PRICKLE1 PRKACA PSAT1 PSEN1 PTCH1 PTK7 PTPN9 PTPRF PTPRS PYGO1 RAD9A RAD9B RAPGEF2 RARA RARG RBM12 RC3H1 RERE RGMA RPGRIP1L RTEL1 SALL1 SALL2 SALL4 SCRIB SCUBE1 SEC23A SEC24B SEMA4C SETD2 SFRP5 SHB SHROOM3 SIRT1 SLC25A1 SLC25A19 SLC25A32 SLC2A2 SLC35B4 SLC40A1 SMAD2 SMARCA4 SMARCC1 SMO SMURF2 SNX1 SNX2 SNX3 SOWAHB SOX11 SOX4 SPECC1L SPINT1 SPINT2 SPTAN1 ST14 STIL STK3 STK4 SUFU TBC1D32 TBXT TCF7L1 TEAD2 TENM4 TET1 TFB1M TIAM1 TM2D3 TMED2 TMEM100 TMEM107 TMEM132A TMEM209 TMEM67 TONSL TP53 TP53BP2 TRAF6 TRAPPC10 TRIM28 TRIM33 TRIM71 TRPM6 TSC1 TSC2 TULP3 TYMS UNC5B USP7 VANGL1 VASP VCL WDR11 WDR19 YBX1 ZEB2 ZIC3 ZIC5 ZNF568 ZNRF3
Column: 41598_2021_83058_MOESM1_ESM.xlsx-Supplementary_Table_3-Unnamed_2
Caption: human NTD cases and suggest that multi-genic heterozygous deleterious variants may contribute to NTD development**1**  Supplementary Information

Paper: PMC7878900
